Paper: PMC3345102
Gene lists read by software from the paper's tables and supplementary files (Rummagene). Names were converted to human gene symbols, whatever the organism studied; row order is not kept.

Column: v1.xml-Table_1-Disorders
Genes (7): ATXN1 ATXN3 ATXN7 DMPK HTT JPH3 TWNK

Column: v1.xml-Table_1-Gene_affected
Genes (6): ATXN1 ATXN3 ATXN7 DMPK HTT JPH3
